Paper: PMC12122187 (part 3 of 3)
Source: Rummagene, which extracts columns of genes from supplementary tables. Genes are given as human symbols even where the study used another organism, and not in the table's order.

Column: MCO2-6-e70237-s002.xlsx-Table_S21-Unnamed_40
Genes (27): LDB3, IKBIP, PGF, KIR2DL2, ERP27, KHNYN, ITGA5, ALOX5AP, RAB31, SPP1, RAD51C, LDLRAD4, SPARC, MYL6B, RFC2, TINAG, IGF1, CST3, RBFOX2, GREM2, SLAMF9, SPSB1, CDC27, GNG11, COL6A5, FANCC, RPA4

Column: MCO2-6-e70237-s002.xlsx-Table_S21-Unnamed_41
Genes (24): TREM2, DPYSL2, FN1, HAVCR1, COL9A2, C1orf116, TBL1X, TSPAN2, SLC40A1, NRN1, RFC3, NAA16, ZNF365, CDC45, FANCD2, SBSPON, CCDC68, HOGA1, ANTXR1, SSBP1, LGMN, REV1, GUCY1B1, CNRIP1

Column: MCO2-6-e70237-s002.xlsx-Table_S21-Unnamed_42
Genes (22): FHL2, FBN2, RFC4, CFAP61, FANCE, PPP2R1B, COL23A1, UBA2, UBASH3A, HSD11B1, FRYL, REV3L, TGFBRAP1, CDC6, ARAP3, PGM5, ZNF423, STK32A, RIN2, GADD45B, GPR87, TNFSF4

Column: MCO2-6-e70237-s002.xlsx-Table_S21-Unnamed_43
Genes (20): YIF1A, COL17A1, RMI1, TRAF5, GIMAP8, FSCN1, RASEF, RFC5, PLPP1, ALOX5AP, ELN, SHROOM4, YBX2, TMEM119, FANCF, AGRN, TRIB1, HUNK, PDE4B, CDC7

Column: MCO2-6-e70237-s002.xlsx-Table_S21-Unnamed_44
Genes (21): CCDC88A, PKIA, FANCG, SOX12, TNFRSF12A, STK17B, COL13A1, CDK1, PDGFD, RARB, PHLDA1, COL5A1, MGP, SH3RF3, ALDH1A3, IGF2, RPA1, ENG, KLF4, RMI2, CYP27B1

Column: MCO2-6-e70237-s002.xlsx-Table_S21-Unnamed_45
Genes (22): RPA2, DACH1, EIF3M, RCSD1, P4HA3, FBXO11, SEMA6A, COL19A1, KLF7, TNS1, TDP2, NDRG2, S100A14, FBN2, CLEC1A, CDK2, RPA1, RARRES1, VWA1, CRTAP, FANCL, ITGA9

Column: MCO2-6-e70237-s002.xlsx-Table_S21-Unnamed_46
Genes (22): EDNRB, RPA2, SH3YL1, DCLRE1C, MFAP4, LRRC8C, TNXB, CLEC18C, FANCM, CDK4, ID3, THBD, RYR1, CCN1, CRABP2, MRTFB, MFSD12, GPSM2, COL27A1, WASHC4, RPA3, ANO1

Column: MCO2-6-e70237-s002.xlsx-Table_S21-Unnamed_47
Genes (20): HSPB2, SAV1, CDK5RAP2, GTF2H1, RGS16, PALM, CDK6, CAP1, SOX4, RPA3, TPM4, COL25A1, IGFBP5, FNIP2, RPA4, GIMAP6, ITGB6, CCN5, PDPN, SEMA7A

Column: MCO2-6-e70237-s002.xlsx-Table_S21-Unnamed_48
Genes (20): SYTL1, XPA, CYB5R3, COL26A1, VCAM1, GTF2H2, RPA4, CDK7, LATS2, PARD6G, LDLRAD4, RAB35, TGFB2, MT1M, LOXL1, SELE, MYO7B, LAMB1, POLRMT, ADAMTS12

Column: MCO2-6-e70237-s002.xlsx-Table_S21-Unnamed_49
Genes (19): PTK7, FRMD4A, GTF2H3, SELP, COL20A1, FBXO30, CCN1, ADGRE1, CLEC18A, NPTX1, CDKN1A, ESAM, CPXM1, MMP2, SLX4, LRBA, XPC, CRYAB, CDS1

Column: MCO2-6-e70237-s002.xlsx-Table_S21-Unnamed_50
Genes (16): CSGALNACT1, LUZP1, CNTN1, VDR, FBLN5, COL6A1, ID3, OLFML2A, SERPINE2, TMEM204, LSR, PCGF6, SH3KBP1, GTF2H4, GGT5, CDKN1B

Column: MCO2-6-e70237-s002.xlsx-Table_S21-Unnamed_51
Genes (17): ADGRF1, TELO2, FRMD6, NGF, GTF2H5, TMOD1, CDKN1C, PDCD11, IGFALS, MAPKAP1, SIT1, ASPN, TXN, CYP39A1, TAMALIN, TIMP3, F2RL3

Column: MCO2-6-e70237-s002.xlsx-Table_S21-Unnamed_52
Genes (16): TWNK, SLC35B3, LAMA1, CDKN2A, RHOD, GUCY1A1, VIPR1, KIF26B, CRYAB, ATP1B1, H2AX, TOP3A, GPR160, PDLIM4, TSHZ2, NUAK1

Column: MCO2-6-e70237-s002.xlsx-Table_S21-Unnamed_53
Genes (17): HLTF, GRAMD2B, TOP3B, IGFBP5, GRHL2, SIGLEC10, ITGA11, CDKN2B, PRDX4, SERPINE1, FAT3, CCR4, FLRT2, NCOA3, EFNB2, RHOQ, FILIP1

Column: MCO2-6-e70237-s002.xlsx-Table_S21-Unnamed_54
Genes (17): TNS2, NEK1, SLC25A51, UBE2T, COL6A3, LOX, SKAP1, TSPAN1, FAM13C, RNF43, CAMK1, CDKN2C, HUS1, TSPAN2, LTBP4, PRSS23, CD83

Column: MCO2-6-e70237-s002.xlsx-Table_S21-Unnamed_55
Genes (16): GRAPL, BAMBI, LIG1, IL15RA, USP1, PGBD5, CHST11, ACTR1A, THUMPD2, SPP1, LAMC2, LRIG1, NSMAF, COL6A2, CDKN2D, NDUFS4

Column: MCO2-6-e70237-s002.xlsx-Table_S21-Unnamed_56
Genes (17): WDR48, MOB3B, EGR2, MDM4, ITGB1, CHEK1, ADO, MFAP2, LIG3, SFRP2, ITM2A, TLL1, APCDD1L, S100A16, NR3C1, TIGIT, RAB3B

Column: MCO2-6-e70237-s002.xlsx-Table_S21-Unnamed_57
Genes (16): CHEK2, KDM6B, LRBA, EMB, HMCN1, DAAM1, RYK, NRDC, GPC3, PLAU, GRK5, TTL, KCNE4, LIG4, ZEB2, AFAP1L1

Column: MCO2-6-e70237-s002.xlsx-Table_S21-Unnamed_58
Genes (14): CPE, YIF1A, CREBBP, BSPRY, DYSF, PALLD, THSD4, MBD4, TRMT1, PER1, ENC1, MAPK14, DIXDC1, SHISAL1

Column: MCO2-6-e70237-s002.xlsx-Table_S21-Unnamed_59
Genes (15): MIER2, PIK3C2A, GPR161, CUL1, NSMAF, IGFBP3, SYNJ2, SNAI2, GPR87, CCM2L, ENPP4, MDC1, PXDN, CD200, RETREG1

Column: MCO2-6-e70237-s002.xlsx-Table_S21-Unnamed_60
Genes (15): FBXO30, TMEM125, F3, IDE, MGMT, GBP4, PLAGL1, DBF4, HMOX1, ADIPOQ, C1S, FOSB, CALD1, RIMS3, PCSK6

Column: MCO2-6-e70237-s002.xlsx-Table_S21-Unnamed_61
Genes (14): INPP1, COL4A1, MATN2, ADISSP, MLH1, EBF4, IL27RA, TMEM176B, GRHL1, PTPRB, E2F1, JUN, FCGR2C, PLEKHA1

Column: MCO2-6-e70237-s002.xlsx-Table_S21-Unnamed_62
Genes (13): MLH3, GXYLT2, STAC, PTHLH, PLSCR4, CD96, E2F2, CPE, GFOD1, TRNT1, FGFBP1, IGBP1, CCN2

Column: MCO2-6-e70237-s002.xlsx-Table_S21-Unnamed_63
Genes (15): ST14, LTC4S, HIVEP2, MMS19, QKI, MMRN1, VWF, CX3CL1, ALDH1B1, SRC, PRKCD, MORF4L2, SV2B, E2F3, CLSTN2

Column: MCO2-6-e70237-s002.xlsx-Table_S21-Unnamed_64
Genes (15): LY75, MNAT1, TPM1, CRACDL, BMS1, PRR5L, S100PBP, RHOU, SBSPON, GPRC5B, MAN1B1, CDS1, LAMA2, E2F4, UAP1

Column: MCO2-6-e70237-s002.xlsx-Table_S21-Unnamed_65
Genes (15): LTBP2, TMC5, HLF, PDE1C, COMP, MDH1, KDM6B, MPG, CADPS2, ZNF521, RPL27A, SERPINF1, SUPV3L1, E2F5, GJA5

Column: MCO2-6-e70237-s002.xlsx-Table_S21-Unnamed_66
Genes (15): MYH9, LAMA3, ABCC4, OAF, KRT15, MMD, CLEC18B, RPS11, TIMM50, FOXP1, DCSTAMP, MSH2, ITGB1, PIK3C2B, EP300

Column: MCO2-6-e70237-s002.xlsx-Table_S21-Unnamed_67
Genes (15): BTN2A2, MSH3, MT2A, RGS16, EDIL3, TGFBI, ELMOD1, P3H1, LAYN, FHOD3, ESPL1, CXCL13, PRKD2, PLEKHA7, RPS19

Column: MCO2-6-e70237-s002.xlsx-Table_S21-Unnamed_68
Genes (14): NEDD9, MSH4, HS3ST3A1, ZNF600, SLC7A1, PDE10A, SECISBP2, HTRA3, TNN, PPARG, FZR1, SEMA7A, SNTG2, IL12A

Column: MCO2-6-e70237-s002.xlsx-Table_S21-Unnamed_69
Genes (15): CHRDL1, SPON1, CLIC4, ITGB6, NAA10, MSH5, SCML1, C1R, AHCYL2, GADD45A, CAMK2G, RAB38, PTHLH, P2RX5, PLEKHB1

Column: MCO2-6-e70237-s002.xlsx-Table_S21-Unnamed_70
Genes (14): TIMP1, GADD45B, LAMB3, NEMF, APOL3, PDHA1, FRMD6, COL4A2, PMEPA1, MMS19, ST14, SCGB3A1, AQP3, MSH6

Column: MCO2-6-e70237-s002.xlsx-Table_S21-Unnamed_71
Genes (15): LNX1, ITGB4, FAM43A, PPP1R14C, GADD45G, NOL8, TCIM, IGFBP6, MUTYH, SREK1, YES1, HAS2, LMNA, EGFL6, TSPAN13

Column: MCO2-6-e70237-s002.xlsx-Table_S21-Unnamed_72
Genes (14): ICAM2, RABEPK, SCAF11, CYP1B1, GSK3B, SLC1A4, RGL2, MXRA5, CLU, PAM, ICAM3, NEIL1, DISP2, TMEM45B

Column: MCO2-6-e70237-s002.xlsx-Table_S21-Unnamed_73
Genes (15): TFEB, MGP, ARL3, ITGAE, HDAC1, JAM2, MN1, NEIL2, EFEMP2, SLC45A2, IL4R, NTS, SRSF6, GRB14, METRNL

Column: MCO2-6-e70237-s002.xlsx-Table_S21-Unnamed_74
Genes (15): ITGAE, PON2, ANGPTL4, TNFRSF1A, NEIL3, EMILIN2, IFNE, SGIP1, NAP1L1, LIF, ARHGAP29, AXL, SMG1, MPZL2, HDAC2

Column: MCO2-6-e70237-s002.xlsx-Table_S21-Unnamed_75
Genes (14): TMEM100, MAD1L1, LAMA5, TSHZ3, IRF1, SORL1, ARRB2, APOBEC3G, NHEJ1, AMZ1, ANKRD22, DNASE1L3, RAD50, LAMC2

Column: MCO2-6-e70237-s002.xlsx-Table_S21-Unnamed_76
Genes (14): RHOB, SLIT2, NTHL1, THOC2, HS3ST3B1, BCAM, GOT1, CDYL, PRRG4, HTR2B, MAD2L1, RASL12, PDE1A, PDLIM4

Column: MCO2-6-e70237-s002.xlsx-Table_S21-Unnamed_77
Genes (13): MAD2L2, LRG1, IL7R, CALD1, STAB2, TMC4, NUDT1, TGFBI, COPRS, GFPT2, ADCY9, TPST2, TNFAIP3

Column: MCO2-6-e70237-s002.xlsx-Table_S21-Unnamed_78
Genes (14): TMOD1, HMCN2, ARMH3, MCM2, CELSR2, MOCOS, VOPP1, ZNF365, OGG1, TOP1, NFATC2, HDAC7, IL9, C1orf116

Column: MCO2-6-e70237-s002.xlsx-Table_S21-Unnamed_79
Genes (14): PALB2, EMILIN3, MCM3, TMPRSS4, APOM, TRIM14, UBE2M, TRAF3IP2, PMEPA1, PDGFC, TIAM1, ZBTB18, NR2F2, MCC

Column: MCO2-6-e70237-s002.xlsx-Table_S21-Unnamed_80
Genes (14): AJAP1, DST, YTHDC1, NR5A2, PARP1, RBMS2, MAP3K5, MYH6, JUNB, TLR8, MCM4, DPH5, PAPLN, GPAM

Column: MCO2-6-e70237-s002.xlsx-Table_S21-Unnamed_81
Genes (13): TRAF1, CILP, ZNF236, PARP2, NPNT, MCM5, GPR35, INSL4, GPR150, RIPOR1, COX15, SCEL, NTF4

Column: MCO2-6-e70237-s002.xlsx-Table_S21-Unnamed_82
Genes (13): EDIL3, LCP1, PRKD1, IGFBP4, TAMM41, THSD1, MCM6, BPGM, MB, RUNDC3B, PARP3, ELF3, DUSP14

Column: MCO2-6-e70237-s002.xlsx-Table_S21-Unnamed_83
Genes (10): PCNA, MCM7, ARHGEF3, MFSD6, SRRT, GLIPR1, CRISPLD2, GEM, ZBTB16, RAB36

Column: MCO2-6-e70237-s002.xlsx-Table_S21-Unnamed_84
Genes (11): PER1, SLC44A2, COL4A1, P4HA3, PGBD5, MAPK13, MYO6, WDR62, ECM1, MDM2, DNM1

Column: MCO2-6-e70237-s002.xlsx-Table_S21-Unnamed_85
Genes (11): CTHRC1, FKBP8, EPN3, ADCY4, KMT2D, CLMP, PRRG3, PMS1, MYC, KCNE4, TAGLN3

Column: MCO2-6-e70237-s002.xlsx-Table_S21-Unnamed_86
Genes (9): CDS1, RAB8A, RASGRP1, MFAP5, TUFT1, PMS2, ORC1, WNT2B, IARS1

Column: MCO2-6-e70237-s002.xlsx-Table_S21-Unnamed_87
Genes (10): FERMT2, GPR183, CILP, PNKP, FABP3, ORC2, AMFR, TNFRSF11A, ENDOD1, C18orf21

Column: MCO2-6-e70237-s002.xlsx-Table_S21-Unnamed_88
Genes (11): STARD10, FN1, ID1, SH3BP5, POLB, NNMT, SRPX2, ORC3, S1PR5, DPYSL3, PRELID1

Column: MCO2-6-e70237-s002.xlsx-Table_S21-Unnamed_89
Genes (10): ORC4, SLIT3, IGFBP7, SMAD1, ANGPT2, POLD1, CLDN4, CAPS, DYNC1LI1, UBA2

Column: MCO2-6-e70237-s002.xlsx-Table_S21-Unnamed_90
Genes (11): HMGA2, VAV3, CSGALNACT2, ADAMTS4, ODAPH, MBOAT2, MRC2, ORC5, NELL2, ARF4, POLE

Column: MCO2-6-e70237-s002.xlsx-Table_S21-Unnamed_91
Genes (10): LTBP3, CNNM4, HHATL, POLG, CFAP58, EMP2, BIK, SMAD2, ORC6, CNTNAP3B

Column: MCO2-6-e70237-s002.xlsx-Table_S21-Unnamed_92
Genes (10): BST2, NMU, PTX3, PCNA, CGN, NUAK1, THBS4, DNAJB5, CTNNBIP1, POLH

Column: MCO2-6-e70237-s002.xlsx-Table_S21-Unnamed_93
Genes (9): GTPBP1, EBF1, KLF9, SLC22A1, LIPH, THBS3, PKMYT1, C3orf52, POLL

Column: MCO2-6-e70237-s002.xlsx-Table_S21-Unnamed_94
Genes (10): DHRS2, PAK4, CGN, GAS6, IRX1, ATP2C1, TNC, SMTN, PLK1, POLM

Column: MCO2-6-e70237-s002.xlsx-Table_S21-Unnamed_95
Genes (10): PALD1, WARS1, EPHB2, FGL2, PRKDC, CYS1, MAPK13, POLQ, RAB22A, SOX4

Column: MCO2-6-e70237-s002.xlsx-Table_S21-Unnamed_96
Genes (10): PRR15L, KRT79, RIN2, CD34, VWA5A, PRKDC, EPHA4, PTTG1, PRKCD, HEYL

Column: MCO2-6-e70237-s002.xlsx-Table_S21-Unnamed_97
Genes (10): COL27A1, CTTNBP2NL, GLT8D2, RAD1, TC2N, PTTG2, MMRN1, ANGPTL4, TMED1, GPR84

Column: MCO2-6-e70237-s002.xlsx-Table_S21-Unnamed_98
Genes (10): RAB3IP, MAP1B, SRPX, KLF7, SMAD7, RAD17, MYO1D, RAD21, ADGRG1, SCG2

Column: MCO2-6-e70237-s002.xlsx-Table_S21-Unnamed_99
Genes (9): RB1, MYO1C, CREG2, NT5E, FBN3, NR4A2, F2RL1, RAD18, SRPX2

Column: MCO2-6-e70237-s002.xlsx-Table_S21-Unnamed_100
Genes (7): RALBP1, SLC9C1, EPS8L2, SPARCL1, RAD23A, RBL1, TSPAN5

Column: MCO2-6-e70237-s002.xlsx-Table_S21-Unnamed_101
Genes (10): RAB40B, RASL12, PLAU, RAD23B, OVOL2, PIEZO2, HES7, CCDC85B, RBL2, RELN

Column: MCO2-6-e70237-s002.xlsx-Table_S21-Unnamed_102
Genes (9): ETS2, NTN3, GRHL2, NID1, SLC35F2, OPN3, RBX1, RAD51C, NT5E

Column: MCO2-6-e70237-s002.xlsx-Table_S21-Unnamed_103
Genes (10): SYNE4, SFN, DOCK4, RAD9A, TAC4, SETBP1, PDCD11, MAMDC2, KBTBD11, SMOC1

Column: MCO2-6-e70237-s002.xlsx-Table_S21-Unnamed_104
Genes (10): MAP2K4, DOCK10, LAD1, RECQL4, CCDC74A, MEPE, SNRK, CDRT4, DLGAP2, SKP1

Column: MCO2-6-e70237-s002.xlsx-Table_S21-Unnamed_105
Genes (10): CNKSR3, SAMD11, HCAR3, COL27A1, SKP2, LGI1, LIMA1, NREP, CMTM8, RECQL5

Column: MCO2-6-e70237-s002.xlsx-Table_S21-Unnamed_106
Genes (10): CCNG2, TNFRSF1A, DKK3, MMP9, DNAJC18, NUDT4, RIF1, SMAD2, LAMC3, PLAC9

Column: MCO2-6-e70237-s002.xlsx-Table_S21-Unnamed_107
Genes (10): DKK3, SH3PXD2A, RNF168, DACT1, DGKD, FGL1, HTRA3, ARHGAP31, TMEM45B, SMAD3

Column: MCO2-6-e70237-s002.xlsx-Table_S21-Unnamed_108
Genes (10): WNT9A, IFI16, ZDHHC14, TRPC6, MFAP2, FRAS1, RNF4, PRDM4, SMAD4, TMEM54

Column: MCO2-6-e70237-s002.xlsx-Table_S21-Unnamed_109
Genes (10): SEC14L1, ETV6, TNFAIP6, HOXA11, SMC1A, C6orf141, C1orf116, RNF8, KLRG1, LRP1

Column: MCO2-6-e70237-s002.xlsx-Table_S21-Unnamed_110
Genes (10): ARMH4, HLX, RSPO1, SMC1B, PRKCH, FGF18, GPM6A, FRYL, RPA1, EPS8L2

Column: MCO2-6-e70237-s002.xlsx-Table_S21-Unnamed_111
Genes (10): ADORA1, RPA2, PCOLCE2, SMC3, ZCCHC18, FLT1, MPP7, EDNRB, HBEGF, MT1E

Column: MCO2-6-e70237-s002.xlsx-Table_S21-Unnamed_112
Genes (9): MMRN2, TFG, ASIP, HIC1, RPA3, STARD10, ELN, STAG1, TNC

Column: MCO2-6-e70237-s002.xlsx-Table_S21-Unnamed_113
Genes (9): CKMT2, NR4A1, LAYN, SMOC2, SDC1, SAMD12, STAG2, DMTN, RPA4

Column: MCO2-6-e70237-s002.xlsx-Table_S21-Unnamed_114
Genes (10): FNDC1, NKAIN2, GALNT16, PPP1R14A, STON2, RRM2B, TFDP1, IRF6, ARHGAP45, KIAA1755

Column: MCO2-6-e70237-s002.xlsx-Table_S21-Unnamed_115
Genes (9): TFDP2, KCNE4, SETMAR, SVEP1, LANCL1, OLFML2A, EDN1, ITGB6, TPM1

Column: MCO2-6-e70237-s002.xlsx-Table_S21-Unnamed_116
Genes (10): TEK, SHPRH, TGFB1, RIPK4, RP1, CHUK, ITGB6, INTS14, ADGRF5, MEF2A

Column: MCO2-6-e70237-s002.xlsx-Table_S21-Unnamed_117
Genes (10): COLEC12, IGFBP2, SMUG1, STK32B, PGM2L1, TGFB2, MST1R, LRCH1, CAVIN4, RACK1

Column: MCO2-6-e70237-s002.xlsx-Table_S21-Unnamed_118
Genes (10): ELF3, PTGS2, TGFB3, NXPH3, TDP1, GRK2, TLL2, FBLN7, CDC42EP5, CSRNP1

Column: MCO2-6-e70237-s002.xlsx-Table_S21-Unnamed_119
Genes (10): APOLD1, MBOAT2, PLEK2, NFIL3, RASSF2, TP53, PAPSS2, MYO6, DMBT1, TDP2

Column: MCO2-6-e70237-s002.xlsx-Table_S21-Unnamed_120
Genes (9): LRRC32, TOPBP1, RAB17, PRSS23, SRF, TTK, VWA5B2, SH3BGRL2, PLXNA2

Column: MCO2-6-e70237-s002.xlsx-Table_S21-Unnamed_121
Genes (10): MFAP1, SOX6, LAMA3, TP53, WEE1, ARAP2, LMCD1, STEAP2, ELK3, DISP2

Column: MCO2-6-e70237-s002.xlsx-Table_S21-Unnamed_122
Genes (10): NTN4, CNN1, IDE, PALM2AKAP2, RARRES2, CAPZA2, TREX1, LEMD1, SLC46A3, YWHAB

Column: MCO2-6-e70237-s002.xlsx-Table_S21-Unnamed_123
Genes (10): SGCA, TMEM255B, YWHAE, UBE2A, ZNF91, SNX30, SERPINB6, STAT4, ROR2, SPON2

Column: MCO2-6-e70237-s002.xlsx-Table_S21-Unnamed_124
Genes (10): UBE2B, RUNX1T1, ZBTB38, RYBP, SLC38A5, RAC1, YWHAG, ADAM28, NOG, TNR

Column: MCO2-6-e70237-s002.xlsx-Table_S21-Unnamed_125
Genes (10): MATN4, COL6A3, CCNG2, DYSF, VMP1, CHST11, SUMO2, UBE2N, BRAF, YWHAH

Column: MCO2-6-e70237-s002.xlsx-Table_S21-Unnamed_126
Genes (9): YWHAQ, COL4A2, ANXA9, BLID, LGI2, UBE2V2, GNA15, SORBS2, SYNGR3

Column: MCO2-6-e70237-s002.xlsx-Table_S21-Unnamed_127
Genes (10): COCH, UNG, CD46, KCNMB4, YWHAZ, VEGFC, DDR1, HIC1, MGAT4C, C4BPB

Column: MCO2-6-e70237-s002.xlsx-Table_S21-Unnamed_128
Genes (10): UVSSA, CC2D1A, DDR1, SERINC3, ZBTB17, ITGA2, ABLIM3, TGFBR3L, VWA3B, NEDD9

Column: MCO2-6-e70237-s002.xlsx-Table_S21-Unnamed_129
Genes (8): ARHGEF40, NUMBL, ARAF, WRN, MAPK13, VIT, RHOB, UCN2

Column: MCO2-6-e70237-s002.xlsx-Table_S21-Unnamed_130
Genes (9): REEP1, IFIH1, DACT1, XAB2, SMURF2, PADI2, LGI4, CCNG2, MAPK11

Column: MCO2-6-e70237-s002.xlsx-Table_S21-Unnamed_131
Genes (9): DDR1, HYKK, KCNG1, TRIM38, PDE2A, GZMK, HLA-B, ECM2, XPA

Column: MCO2-6-e70237-s002.xlsx-Table_S21-Unnamed_132
Genes (9): GUCY1B1, DBN1, VEPH1, MSN, XPC, HHIP, RASA1, BMPER, ST3GAL6

Column: MCO2-6-e70237-s002.xlsx-Table_S21-Unnamed_133
Genes (9): WFS1, DEF8, ZFP36, PIK3CD, PLXNA4, TSKU, XRCC1, MBOAT1, CEACAM1

Column: MCO2-6-e70237-s002.xlsx-Table_S21-Unnamed_134
Genes (8): DDR1, IL6, TNFRSF21, DSPP, ITGA9, LTBP3, XRCC4, NFKBIA

Column: MCO2-6-e70237-s002.xlsx-Table_S21-Unnamed_135
Genes (9): ITGA1, DDIT4, YIPF5, DDR1, RSPO4, SCN3B, SLIT1, XRCC5, NCF4

Column: MCO2-6-e70237-s002.xlsx-Table_S21-Unnamed_136
Genes (8): CILP2, XRCC6, SKIL, GJA1, PDK4, ITGA6, AGMO, LAD1

Column: MCO2-6-e70237-s002.xlsx-Table_S21-Unnamed_137
Genes (7): BSPRY, GAL3ST3, SNED1, DENND2A, ARL2, MT-ATP8, RASD1

Column: MCO2-6-e70237-s002.xlsx-Table_S21-Unnamed_138
Genes (7): CREM, JARID2, VWA5B1, MT-ND4L, RASSF10, EFNA5, OCLN

Column: MCO2-6-e70237-s002.xlsx-Table_S21-Unnamed_139
Genes (7): CFLAR, TSPAN18, IL11, PKN2, OIT3, SLC27A6, SESTD1

Column: MCO2-6-e70237-s002.xlsx-Table_S21-Unnamed_140
Genes (8): GNAI3, SRPX2, ESRP2, SNAI1, CRELD1, DPYSL3, SLC19A2, ACTN4

Column: MCO2-6-e70237-s002.xlsx-Table_S21-Unnamed_141
Genes (7): FRMD4B, JUNB, IL15RA, SOX6, TIMP3, IER2, IGSF10

Column: MCO2-6-e70237-s002.xlsx-Table_S21-Unnamed_142
Genes (7): VWCE, EGFR, PIK3IP1, SPTLC3, STK38L, PDLIM4, PALM2AKAP2

Column: MCO2-6-e70237-s002.xlsx-Table_S21-Unnamed_143
Genes (7): TPPP3, BCL10, MYOM3, SLC3A2, NKX3-1, AP1M2, IGFBP5

Column: MCO2-6-e70237-s002.xlsx-Table_S21-Unnamed_144
Genes (8): MYO6, CDH6, STOX2, IFNGR1, OTOL1, SULT1B1, RAB25, VCAN

Column: MCO2-6-e70237-s002.xlsx-Table_S21-Unnamed_145
Genes (8): ADGRE1, ACKR3, PELI1, MKLN1, VWA2, SLC39A14, SMPDL3B, BCAT1

Column: MCO2-6-e70237-s002.xlsx-Table_S21-Unnamed_146
Genes (8): TAGLN2, DAPP1, EYS, STAP2, GDNF, FBLN7, F8, PRDM1

Column: MCO2-6-e70237-s002.xlsx-Table_S21-Unnamed_147
Genes (8): ART4, HLA-A, GABRA5, MARCKSL1, PDPN, FHL5, RSPO3, ELMO3

Column: MCO2-6-e70237-s002.xlsx-Table_S21-Unnamed_148
Genes (6): DLL3, DPP4, BLNK, WNT2, MYH7B, EGFLAM

Column: MCO2-6-e70237-s002.xlsx-Table_S21-Unnamed_149
Genes (7): MMP28, EMID1, LMO4, PHLDB2, MMP10, LGALS3BP, CAPS

Column: MCO2-6-e70237-s002.xlsx-Table_S21-Unnamed_150
Genes (7): IER3, METRNL, MAF, NSMCE2, PXDNL, CSNK2B, ODAPH

Column: MCO2-6-e70237-s002.xlsx-Table_S21-Unnamed_151
Genes (7): ADAMTSL3, ID3, WNK1, SKIL, CACHD1, SVIL, COLQ

Column: MCO2-6-e70237-s002.xlsx-Table_S21-Unnamed_152
Genes (6): PRR5L, FBN1, EPS8L1, OTOG, PDGFD, IL15

Column: MCO2-6-e70237-s002.xlsx-Table_S21-Unnamed_153
Genes (6): CRISPLD1, GCA, LRATD1, SNX17, CBLN2, CEMIP2

Column: MCO2-6-e70237-s002.xlsx-Table_S21-Unnamed_154
Genes (7): PLEKHF2, SERPINH1, STAP2, DMP1, ADAMTS9, TRIM9, DDX10

Column: MCO2-6-e70237-s002.xlsx-Table_S21-Unnamed_155
Genes (7): IGFBP4, MTSS1, TSPEAR, EXPH5, IFI44L, CCDC80, ERMP1

Column: MCO2-6-e70237-s002.xlsx-Table_S21-Unnamed_156
Genes (6): CLDN14, METTL24, GPRC5C, CRIM1, CDS1, ADAM20

Column: MCO2-6-e70237-s002.xlsx-Table_S21-Unnamed_157
Genes (7): CD59, NHSL3, NTNG1, HAPLN1, DYNC1I1, DHRS2, KDM7A

Column: MCO2-6-e70237-s002.xlsx-Table_S21-Unnamed_158
Genes (6): SLC19A2, FOXA1, FBN1, NXPH4, CRELD2, BCR

Column: MCO2-6-e70237-s002.xlsx-Table_S21-Unnamed_159
Genes (7): DLX2, BACE2, PLCE1, NKX2-1, GAL, NTNG2, RNF141

Column: MCO2-6-e70237-s002.xlsx-Table_S21-Unnamed_160
Genes (7): FNDC8, INHBA, ARHGDIB, PCSK5, MPZL2, HECW2, PRR9

Column: MCO2-6-e70237-s002.xlsx-Table_S21-Unnamed_161
Genes (7): ABI3BP, TECTB, SLC44A3, ADAMTS7, TULP3, SRPX2, MEGF9

Column: MCO2-6-e70237-s002.xlsx-Table_S21-Unnamed_162
Genes (7): TMTC1, VWA3A, PRRX1, EFNA2, PIK3CA, GCNT2, GOPC

Column: MCO2-6-e70237-s002.xlsx-Table_S21-Unnamed_163
Genes (7): CACNA1H, AMELX, ADAP1, MSC, TAS1R1, EXT2, PRKAA2

Column: MCO2-6-e70237-s002.xlsx-Table_S21-Unnamed_164
Genes (7): PSG5, NELL1, SHE, MYH14, PPP1R14C, CRACR2B, GRB14

Column: MCO2-6-e70237-s002.xlsx-Table_S21-Unnamed_165
Genes (7): DAPP1, RSU1, MYOZ1, ZP3, HOXA13, MAGI1, PKNOX2

Column: MCO2-6-e70237-s002.xlsx-Table_S21-Unnamed_166
Genes (7): COL6A2, LAMB4, CD36, DOK7, FYN, MRC2, MSX2

Column: MCO2-6-e70237-s002.xlsx-Table_S21-Unnamed_167
Genes (6): PDLIM3, SEMA3F, TAS2R4, ZNF468, LPAR6, SNCAIP

Column: MCO2-6-e70237-s002.xlsx-Table_S21-Unnamed_168
Genes (6): NEDD9, CERCAM, NTN1, SLC35F3, COL7A1, MYH14

Column: MCO2-6-e70237-s002.xlsx-Table_S21-Unnamed_170
Genes (6): ITGA8, BMX, RAP1B, FAM13C, HS3ST3B1, CARMIL1

Column: MCO2-6-e70237-s002.xlsx-Table_S21-Unnamed_171
Genes (6): MEOX1, DIXDC1, TGM2, MEX3D, COBLL1, C17orf67

Column: MCO2-6-e70237-s002.xlsx-Table_S21-Unnamed_172
Genes (6): TNFRSF1A, E2F7, COL6A2, EFNB2, SNAI1, KDF1

Column: MCO2-6-e70237-s002.xlsx-Table_S21-Unnamed_173
Genes (6): AUTS2, ANGPT2, HS1BP3, LMO7, HPCAL1, IMPG1

Column: MCO2-6-e70237-s002.xlsx-Table_S21-Unnamed_174
Genes (6): AMIGO2, PLCB4, AP1M2, FUT4, HIC1, APOD

Column: MCO2-6-e70237-s002.xlsx-Table_S21-Unnamed_175
Genes (6): EPN3, RTP4, TSPAN7, RGS19, PTPRB, DLX2

Column: MCO2-6-e70237-s002.xlsx-Table_S21-Unnamed_176
Genes (6): NRP2, TBX3, SPOCD1, ENDOD1, ST6GAL1, SNX5

Column: MCO2-6-e70237-s002.xlsx-Table_S21-Unnamed_177
Genes (5): RND1, EPHA1, ADGRF4, MYO5B, SPHK1

Column: MCO2-6-e70237-s002.xlsx-Table_S21-Unnamed_178
Genes (5): TBX5, TJP3, TAS2R10, KCNN3, JAG2

Column: MCO2-6-e70237-s002.xlsx-Table_S21-Unnamed_181
Genes (5): MYLK2, RAB17, HPDL, TGFB2, MFSD6

Column: MCO2-6-e70237-s002.xlsx-Table_S21-Unnamed_182
Genes (5): STK39, SNCAIP, SLC6A9, RAB31, FGL2

Column: MCO2-6-e70237-s002.xlsx-Table_S21-Unnamed_183
Genes (5): APLP2, HEPH, EPS8L1, CSDC2, SMAD9

Column: MCO2-6-e70237-s002.xlsx-Table_S21-Unnamed_184
Genes (5): FIBCD1, PMEPA1, FAM3C, IRS2, COL18A1

Column: MCO2-6-e70237-s002.xlsx-Table_S21-Unnamed_185
Genes (5): PRR16, CSGALNACT1, LUM, MYH14, DKK1
